Paper: PMC10879643
Source: Rummagene, which extracts columns of genes from supplementary tables. Genes are given as human symbols even where the study used another organism, and not in the table's order.

Column: CCR3-12-e8543.nxml-TABLE_3-Marker
Genes (7): CD2 ANPEP CD33 FUT4 CD19 CD14 CD22

Column: CCR3-12-e8543.nxml-TABLE_3-Marker_1
Genes (7): CD38 MME KIT FCGR1A CD34 PTPRC ITGA2B
